Paper: PMC8603206 (part 2 of 2)
Source: Rummagene, which extracts columns of genes from supplementary tables. Genes are given as human symbols even where the study used another organism, and not in the table's order.

Column: mmc4.xlsx-S3-Unnamed_27
Caption: Table S3
Genes (29): BAX, CBFB, CDK1, CDK6, CTBP1, CTBP2, DNMT1, HDAC1, HDAC2, KAT6B, LGALS3, NCOR2, PML, PRMT1, RBM14, RUNX1, SIN3A, SMARCA4, SMARCB1, SMARCC1, STUB1, TBX21, TCF12, TLE1, TRIM33, UBC, UBE2L6, WWTR1, YAP1

Column: mmc3.xlsx-S1-Unnamed_5
Caption: Table S2
Genes (315): ABLIM3, ACAD11, ACAN, ACTA1, ACTG2, ACTN1, ADAMTS12, ADAMTS14, ADAMTS7, ADCY9, ADGRL2, AGAP4, AGAP5, AGBL5, AGL, ANKRD30BL, ANKRD35, ARHGAP32, ARHGEF12, ARHGEF7, ARL6IP4, ARSF, ATN1, ATP2B3, ATP2C1, ATRN, B3GNT9, BAZ2A, BCLAF3, BLTP3A, BMS1, BNIP3, BRAP, BRDT, BRWD3, C10orf71, C5, CALHM2, CAMTA1, CAPN9, CATSPERZ, CCDC186, CCDC196, CCDC74A, CD209, CD300E, CD83, CDC42BPA, CDH23, CELSR2, CENPE, CENPF, CENPV, CFAP44, CHD1L, CIC, CLCNKA, CNTNAP2, CNTNAP3, COL4A3, COL6A3, COLGALT2, CPA5, CPA6, CRACD, CRACDL, CRIM1, CSMD1, CSPG4, CTAGE9, CTBP1, CUL3, CXCR2, CYP2A7, CYP4F2, DCAF8, DDI2, DDX11, DDX46, DEAF1, DHTKD1, DHX38, DIRAS1, DNAH11, DNAH8, DNASE1L3, DSE, DST, DTX2, DUSP15, DUXA, DYRK1A, ECM2, EHBP1L1, EMILIN3, EPB41L4A, EPPK1, EPS8, EXOC7, FAM170B, FLG, FRG2B, FRMD8, FSD1, G2E3, GALNT2, GARIN1B, GFRA1, GGTLC2, GLI2, GM2A, GOLGA8A, GOLGA8K, GPCPD1, GPR37L1, HABP2, HECA, HRNR, HSPA12B, HUWE1, IARS2, IGFN1, IGSF1, INTS2, IQCF2, IQCN, ITGA10, ITGA2, ITGAX, ITGB6, KIAA1328, KIAA1549, KIF20B, KIF2B, KIF3C, KIRREL3, KLHDC10, KRT73, LIG3, LIG4, LMNB2, LPIN3, LRP1, LRRC26, LRRC37A3, LRTM3, LUM, MADCAM1, MAGED1, MAOB, MAP2, MAP2K2, MAPKBP1, MARVELD3, MEGF6, MET, METTL18, MIXL1, MRPL18, MRPL22, MRPL9, MRPS33, MS4A1, MUC12, MUC16, MUC5B, MYOM1, NALCN, NBEA, NBPF1, NBPF12, NDST4, NFE2L3, NME8, NOS1, NPHS1, NRAS, NUTM2F, OLFM4, OPRM1, OR10G2, OR1L6, OR52A5, OR5D18, OTOP1, OTULINL, PAICS, PALD1, PBRM1, PBX3, PCDHB7, PCNT, PCNX3, PDE4DIP, PEX5L, PGPEP1, PI16, PIGQ, PIN1, PIWIL3, PIWIL4, PKD2L1, PLEKHG1, PLET1, PLG, PLLP, POM121L12, POTEF, POTEG, POTEM, POU2F2, POU4F2, PPEF2, PPID, PPP1R12B, PPP1R9A, PPP2R5B, PPRC1, PRPS2, PRR23B, PRUNE2, PSTK, PTS, PXDC1, QSER1, RAE1, RBM44, RBMX, RBMXL1, RFX6, RGPD3, RHPN2, RIPOR1, RPL4, RTF2, RUFY3, SAP30BP, SCFD1, SCUBE1, SEMA5A, SEPTIN12, SF3B3, SHE, SHF, SHROOM2, SIGLEC1, SLC12A2, SLC29A4, SLC35D4, SOS1, SPANXB1, SPATA31E1, SPRR2D, SPTAN1, SPTB, SRSF8, SSTR1, SVEP1, SYDE1, SYT15, SYTL2, TBC1D10C, TBC1D2, TCEAL4, TCP11, TEP1, THSD1, TMEM132C, TMEM67, TOX3, TPM3, TRIM46, TSPEAR, TSPYL1, TTLL11, TUBB8, TULP4, UBN2, UCP2, UMOD, UNC93A, UNC93B1, USP17L2, USP22, USP43, USP45, VCAN, VPS13A, VPS13B, VPS13C, VWC2, WASHC1, WASHC2C, WASL, WDFY3, WDR59, XAGE5, XRCC2, YTHDC2, ZBTB16, ZBTB33, ZCCHC8, ZFP14, ZNF185, ZNF302, ZNF318, ZNF354C, ZNF394, ZNF479, ZNF582, ZNF626, ZNF665, ZNF799, ZNF837, ZNFX1
